Gene lists read by software from the paper's tables and supplementary files (Rummagene). Names were converted to human gene symbols, whatever the organism studied; row order is not kept.

Genes (141): ACTC1 AGTR1 AIPL1 AKT2 ALPL AP1B1 APC APOE APP BBS1 BBS2 BBS4 BRCA1 BRCA2 BRIP1 C1QA CAPN3 CASP10 CD82 CDH1 CFTR COL2A1 COL9A1 COL9A2 COL9A3 COMP CRB1 CTNNB1 CYP1B1 DNASE1 DPP3 DYSF EDN3 EDNRB EGFR EGR2 ELAC2 ESR1 FCGR2A FGFR2 FKRP GANC GCK GDNF GMPS GOLGA5 GPD2 GUCY2D HNF1A HNF1B HNF4A HSD11B2 IL18 IL18BP IL1B IL1R1 IMPDH1 ITGB4 KLF6 KMT2A LAMA3 LAMC2 LMX1B MAD1L1 MAPK8IP1 MATN3 MBL2 MERTK MKKS MLH1 MLLT1 MPZ MSH2 MSH6 MXI1 MYH7 MYL2 MYLK2 MYOC NCOA4 NEUROD1 NOD2 NOS1 NR3C2 PARK7 PCM1 PDX1 PEX1 PEX10 PEX13 PEX5 PLA2G2D PLA2G4A PMP22 PMS1 PMS2 PNMT PPM1D PRKAG2 PRKAR1A PRPF3 PRPF31 PRPF8 PSEN1 PSEN2 PTCH2 PTEN PTGIS PTGS2 RASA1 RB1CC1 RET RHO RP1 RPE65 RPGRIP1 RRAS2 SGCA SGCB SGCG SLC2A2 SLC2A4 SLC67A1 SMO SNCA SOX10 TFG TGFB1 TGFBR2 TNNI3 TNNT2 TP53 TPM1 TPM3 TPR TRIM24 TRIM32 TSG101 TTN TULP1 UCHL1
Column: 1471-2105-8-392-S3.doc-0-Gene_symbol
Caption: data set [6] that was used in SUSPECTS and PROSPECTR study (See Additional file **3**)  Additional file 3List and ranking of "target" genes in locus-region cross-validation using different feature sets. This file has the details of the ranking of the "target" genes in locus-region cross-validation using different gene feature sets. When MP or PubMed annotations were excluded in the prioritization, the prioritization performance dropped significantly  Click here for file

Paper: PMC2194797
